Paper: PMC8252313
Gene lists read by software from the paper's tables and supplementary files (Rummagene). Names were converted to human gene symbols, whatever the organism studied; row order is not kept.

Column: 13287_2021_Article_2462.nxml--Target
Caption: that CAR-NK can effectively treat lymphomas and leukemias by targeting antigens such as CD19, CD**2**  Overview of in vivo studies based on CAR-NK cell therapy for hematological malignanciesCD19CD19 & CD20CD20FLT3CD5CD4CS1CD138CD123
Genes (6): CD19, CD4, CD5, FLT3, IL3RA, SDC1
